Paper: PMC12638774
Source: Rummagene, which extracts columns of genes from supplementary tables. Genes are given as human symbols even where the study used another organism, and not in the table's order.

Column: 41526_2025_Article_473.nxml-Table_1-Primer
Genes (16): ABCG1 ACAT1 GAPDH GZMB HMGCR KLRC1 KLRD1 KLRK1 LDLR LEPR NCR1 NCR2 NPC1 NPC2 SREBF1 SREBF2
